Paper: PMC11006776
Gene lists read by software from the paper's tables and supplementary files (Rummagene). Names were converted to human gene symbols, whatever the organism studied; row order is not kept.

Column: 122_2024_Article_4610.nxml-Table_2-State
Genes (7): MMP12 WHRN ID1 NDP AQP1 MITF CASP4
